Gene lists read by software from the paper's tables and supplementary files (Rummagene). Names were converted to human gene symbols, whatever the organism studied; row order is not kept.

Genes (6): CD14 CD163 CD274 DHRS9 FOXP3 SIGLEC1
Column: DataSheet1.docx-0-Antibodies

Paper: PMC12714666
